Paper: PMC4661660
Gene lists read by software from the paper's tables and supplementary files (Rummagene). Names were converted to human gene symbols, whatever the organism studied; row order is not kept.

Column: ijerph-12-14461.nxml--Gene_Region
Caption: Results of the methylation analyses using the BMM are shown in **Table 2**  Results of the hierarchical Bayesian mixture model in cord blood, at age 7 and age 17 years for imputed dataset 195% Cred. Limit 3AHRRMYO1GGFI1CYP1A1CNTNAP2KLF13ATP9AGNG12ENSG00000225718CTNNA2NOTCH1ALS2CLCHI3L1ZNF710SPATS2
Genes (14): AHRR ALS2CL ATP9A CHI3L1 CNTNAP2 CTNNA2 CYP1A1 GFI1 GNG12 KLF13 MYO1G NOTCH1 SPATS2 ZNF710
